Paper: PMC12245977
Gene lists read by software from the paper's tables and supplementary files (Rummagene). Names were converted to human gene symbols, whatever the organism studied; row order is not kept.

Column: CTM2-15-e70401-s002.xlsx-Table_S1-Unnamed_9
Genes (74): RP2, GJB2, ARID1A, PTPN11, ACTL6B, KITLG, GPR143, KCNQ1, NOTCH2NLC, TERT, SLC9A6, NOTCH2, ASXL3, FBN1, NIPBL, SMC1A, TUBB, SPRED1, TBX6, DMPK, GABRB1, COL4A5, TTN, CDKN1C, LCA5, MYT1L, PAK1, CASR, EXT1, NFKB2, EFTUD2, ANKRD17, PTEN, CUL3, RNF213, SCN1A, PAX6, FMR1, SMARCC2, PMPCA, CYLD, GRIN2B, CACNA1S, VHL, EYS, PUF60, NAA15, NF1, FLNC, FHOD3, LDLR, CLCN4, GALC, NSD2, SETD5, KCNQ2, FOXP1, SPAST, FOXL2, TSC2, TWIST1, ACE, CHD7, WBP11, TULP1, CACNA1A, ZNF292, ENG, TUBB3, TCF4, PPM1D, ABCC6, PKD1, ARFGEF1

Column: CTM2-15-e70401-s002.xlsx-Table_S2-Unnamed_9
Genes (21): COL7A1, PRPH2, TGFBR2, STEEP1, RP2, KDM5C, RP1, DMD, FOXE3, SYNGAP1, ABCA4, RP1L1, CHD3, EYS, REEP6, PRKAR1A, PRCD, COL4A2, NOD2, HAL, SLC22A12

Column: CTM2-15-e70401-s002.xlsx-Table_S3-Unnamed_2
Genes (11): MERTK, STEEP1, TSC2, PUF60, NF1, GALC, CLCN4, BBS1, NOTCH2NLC, DMPK, FMR1

Column: CTM2-15-e70401-s002.xlsx-Table_S5-Unnamed_4
Genes (14): LDLR, MYL3, PCSK9, BRCA2, GLA, PMS2, PALB2, KCNQ1, SCN5A, RYR1, BRCA1, SDHB, KCNH2, MYH7
